Paper: PMC2900208
Gene lists read by software from the paper's tables and supplementary files (Rummagene). Names were converted to human gene symbols, whatever the organism studied; row order is not kept.

Column: pone.0011481.s001.xls-Tabelle1-Unnamed_38
Caption: were regulated in EB5 NERT cells by the addition of OHT (Fig. 2B and **Table S1**)  Cell-context specific Notch1 target genes. List of cell-context specific Notch1 target genes identified by genome wide expression arrays in ESC under ectodermal and mesodermal differentiation conditions and in mesodermal progenitor cells.(0.37 MB XLS)  Click here for additional data file
Genes (18): C2CD2L, DUSP5, ENAH, GRAMD2B, H2BC14, ID4, ISG15, JARID2, LPAR4, MACF1, MSI1, NAMPT, NTN4, PALM2AKAP2, PGR, TMEM131, TRIM28, ZMAT5
